Gene lists read by software from the paper's tables and supplementary files (Rummagene). Names were converted to human gene symbols, whatever the organism studied; row order is not kept.

Genes (14): ACE ACE2 AGTR2 BDKRB1 BDKRB2 EMG1 GAPDH KLK1 KLK10 MAS1 MMEL1 NPR1 NPR2 NPR3
Column: fcvm-09-981333.nxml--Gene
Caption: by the Eurofins Genomics Germany GmbH, the detailed sequences of primers are showed in **Table 1**  List of qPCR primers sequencesNPRANPRBNPRCNEP1NEP2AGTR1aAGTR2MAS1ACE1ACE2BDKRB1BDKRB2KLK1KLK10GAPDH18SmtDNAPGC-1α

Paper: PMC9936066
